Paper: PMC5309984
Gene lists read by software from the paper's tables and supplementary files (Rummagene). Names were converted to human gene symbols, whatever the organism studied; row order is not kept.

Column: 12864_2017_Article_3575.nxml--Unnamed_0; 12864_2017_Article_3575.nxml--Locus
Caption: During this period of 17 months, a total of 17,184,548 HLA alleles from 1,43**2**  Novel alleles discovered between January 2015 and May 2016HLA-AHLA-BHLA-CHLA-DRB1HLA-DQB1HLA-DPB1
Genes (6): HLA-A, HLA-B, HLA-C, HLA-DPB1, HLA-DQB1, HLA-DRB1
